Paper: PMC13600673
Gene lists read by software from the paper's tables and supplementary files (Rummagene). Names were converted to human gene symbols, whatever the organism studied; row order is not kept.

Column: v1.xml-Table_1-Gene_abbreviation; v1.xml-Table_2-Gene; v1.xml-Table_3-A_Boar_hepatocyte_gene_expression_relative_to_control; v1.xml-Table_4-Gene
Genes (6): AKR1C1 SULT1E1 SULT2A1 UGT1A1 UGT1A6 UGT2A1
